Source: Rummagene, which extracts columns of genes from supplementary tables. Genes are given as human symbols even where the study used another organism, and not in the table's order.

Genes (11): HLA-DRB1, BRINP3, ERBB2, H3-3A, KDM6A, TP53, TNN, ESR1, ZNF208, PIK3CA, GATA3
Column: mmc1.pdf-7-Gene

Genes (44): MYH7, ERICH3, DNAH7, RELN, FAT4, NF1, FAT3, CACNA1A, ANK3, SPTA1, AHNAK2, PRUNE2, XIRP2, PKHD1L1, UNC13C, SYNE1, ADGRV1, CSMD3, CACNA1E, ESR1, MUC4, PCDH15, APOB, PCLO, PEG3, FUT9, COL4A4, DNAH5, CSMD1, RYR2, VCAN, OBSCN, CFH, ABCA13, LRP1B, MUC5B, LAMA3, MUC16, ZFHX4, NFASC, DSCAM, HMCN1, TERT, TTN
Column: mmc1.pdf-8-Gene

Genes (49): ALDH6A1, ACACB, ADCY8, ATP1A2, ARHGEF2, AIPL1, ARAP3, ATP5MF-PTCD1, ATP7B, ADCY10, AFF3, ARHGEF17, APOB, BIRC6, ATP2B4, AHNAK, AHNAK2, ANKHD1, ALMS1, ASTN2, ARC, ATP2B1, AGBL1, BCL11A, ATRN, ATP8B4, ARID1A, ACHE, ATRX, ATG13, AKAP9, ODAD2, ARHGAP9, ABL1, ARNT, ARHGEF40, ABCA4, AP3D1, AUTS2, ANO3, ALDH3B1, ABCB4, AKAP6, AFAP1, BCL11B, ABCB1, ACTL7B, AOC3, ACACA
Column: mmc1.pdf-9-ABCA2

Genes (49): CDAN1, CDHR3, C5, CENPF, CPLANE1, C10orf120, CELSR3, CEP112, C1S, CHRM1, CCDC170, BPGM, TSPOAP1, CASZ1, LCOR, CFAP65, CEP78, HECTD4, CLIP1, FAM194C, RTL10, RTF2, DNAAF9, BTN2A1, CLVS2, CLTCL1, CBL, TOPAZ1, AJM1, CLCN7, CHD8, BRIP1, CKAP5, CACNA2D3, CASKIN2, CDH23, BTNL8, CPAP, MEIOC, BPTF, CDC42BPA, CLASP1, CASP8AP2, CFTR, FAM227B, CEP250, CHD9, CACNA2D2, CLCN6
Column: mmc1.pdf-10-BOD1L

Genes (49): CTTNBP2NL, EPHB3, CPA2, EML5, COL5A3, FAF2, DUOX2, DIDO1, CTU2, ERG, DDR1, EHMT2, ENPEP, COMP, DAXX, ERCC6L, DOCK3, CYB5D1, DNAH2, EPHA6, CRTC2, DNHD1, CNGB1, CPS1, DNAJC2, PHETA2, DNAH17, ERBIN, UTP25, DNAH8, CYFIP1, DSG2, CNGA1, EPM2AIP1, E2F3, CXXC1, CREBBP, DIP2C, TOGARAM1, CUL9, DDX11, COL3A1, CTSV, DYNC2H1, CTTNBP2, COL28A1, DMXL1, DCC, DST
Column: mmc1.pdf-11-CMYA5

Genes (49): FBXO40, GRIN2A, FASN, FPGT, HEPHL1, FAT4, HYOU1, HRC, HELZ, IARS2, STRIP1, FBXL5, FERMT3, TASOR2, HR, GPR158, HSPG2, FLVCR1, FRAS1, FOXM1, FLNC, ADGRG4, GRID2, FLG, ADGRV1, GPR179, FAT1, GALNT16, FBN3, FAT3, HYDIN, HSF4, HECTD1, FLNB, GALNT5, HIPK1, FER1L6, GGA1, FER1L5, HNRNPU, FBXO34, HMCN1, HERC1, FSD2, HSPA5, HEATR1, GPAA1, HERC2, FGD2
Column: mmc1.pdf-12-FAM184B

Genes (49): LTBP1, IRS4, ADGRL3, LRRFIP1, ITGAD, LCK, KIF20B, KIAA1671, MAP2, KDM5C, KIF1B, IKBKB, WASHC4, MAP3K14, LAMA3, ITGA8, IP6K3, IQCH, MDGA1, LAMB1, MTCL2, MACF1, MFSD11, LUZP1, BLTP2, LRWD1, MAPK8IP3, INSRR, INTS3, LRRC61, KIF26A, CFAP74, LAMC2, KLHL8, ITGAL, ITGAX, KIF18B, NWD2, LRRK2, MCCC2, IDH1, MAP10, PPP1R21, LAMB4, SPPL2C, INTS5, MAGI2, LRRC4C, IFT122
Column: mmc1.pdf-13-IBTK

Genes (47): MUC17, TENM1, NOB1, MYLK, NUP133, KMT2C, TENT4A, NUMB, TENM4, NUP153, NOL8, CFAP221, N4BP2, NHSL1, ORC1, NUP210, NBEA, MYO5A, NEB, MYH4, NR1H2, PADI4, PCDHGB7, NPEPL1, MUC16, MRPS18B, PCLO, PCDHGB4, NET1, PCNT, OBSCN, NT5C2, NID2, PARD3B, KMT2A, MUC4, MYO7B, PCDHGB1, NCOR2, NACAD, PCDHB16, MYOM1, NOTCH2, NCKAP1L, MYH10, NXF3, PAPLN
Column: mmc1.pdf-14-MGAM

Genes (49): PPFIA2, RBP3, RELN, POLK, PLCL1, RANBP17, PPP2R1A, PEAK1, PLIN4, PPP1R9A, RBPJL, PTPRZ1, PPL, PPIG, PDPR, PEX6, PRR14L, RHOT2, POLN, PWP2, PRDM15, PLEKHM1, PROX1, PEG3, RBM12, DISP3, PRRC2C, PHF12, POLE, PTPRD, PLEKHM2, RBM14, PTPRH, PIEZO2, PTPN14, PTPN13, PKHD1L1, RASSF2, PRDM10, RBM15, PREX1, PREX2, RAD18, PPP6R2, PSTPIP1, PLEKHG5, PKD1, PRRC2A, PLXNB3
Column: mmc1.pdf-15-PDE2A

Genes (47): SLC41A2, SCN11A, SETD1A, MTREX, RNF17, SYNE2, RNF213, ENTR1, SRGAP1, STXBP5, RNGTT, SEMA3F, RP1L1, SEMA6A, SRRM2, SND1, SON, SNAPC4, SMG6, RYR2, SLC9A3, SEC24B, SLC27A4, SYNE1, SLC4A4, SZT2, SEZ6, SLC9A5, RPAP1, SCAPER, SEMA4C, RRN3, SRCAP, SCYL1, RTTN, RYR3, SIGLEC1, SYNRG, SLC26A8, RSAD1, SCARA3, TAF1L, SLC26A2, SYMPK, RNF43, SART1, SPTAN1
Column: mmc1.pdf-16-RLF

Genes (49): TNRC6A, USP42, TNK1, VPS13D, TMPRSS15, USP24, ULK2, ELOA, VPS13C, TSHZ3, TDRD7, TDRD1, VARS2, TRPM2, TRPV2, TTN, TRIOBP, DCAF1, UNC45A, TTC3, TRPS1, UBR4, TNS2, UBR3, TRIM50, WAPL, UBR2, TOPBP1, VPS13B, TBC1D10A, UNKL, TRO, VAV2, TNC, TRPM6, UBE4B, TOR2A, TIMELESS, USP37, UPF2, USH2A, VARS1, TBC1D24, TYW1B, TLN2, TDRD9, TUBAL3, UGDH, VIL1
Column: mmc1.pdf-17-TAOK3

Genes (28): ZAN, ZPR1, ZNF518B, WNT2B, ZNF546, ZNF836, ZNF276, ZNF410, WDR19, WIPF3, ZNF292, ZEB1, ZNF211, ZFHX3, ZSCAN2, ZFHX2, WDR87, ZBED4, ZNF585B, ZFYVE26, ZNF106, XIRP1, NSD2, ZNF609, DYNC2I1, ZNF282, ZFPM2, WDR90
Column: mmc1.pdf-18-WDFY3

Genes (18): ESR1, AKT1, ARID1A, KDM6A, ATM, HRAS, BRCA1, EGFR, KRAS, NF1, PTCH1, STK11, FGFR3, TSC1, ERBB2, PIK3CA, IDH1, BRAF
Column: mmc1.pdf-26-Unnamed_1

Paper: PMC11292426
